Paper: PMC11083455
Source: Rummagene, which extracts columns of genes from supplementary tables. Genes are given as human symbols even where the study used another organism, and not in the table's order.

Column: cells-13-00727.nxml-Table_2-HGNC_Symbol_a_b
Genes (11): ATOX1, ATP7A, ATP7B, CCS, COMMD1, COX11, COX17, CUTC, SCO1, SCO2, SLC25A3

Column: cells-13-00727.nxml-Table_3-HGNC_Symbol_a_b
Genes (23): AFP, AHCY, ALB, APLP2, APP, CUTA, F5, GPC1, LTF, MEMO1, MT2A, MT3, MT4, MUC2, MUC5AC, MUC5B, PRNP, S100A12, S100A13, S100A5, S100B, SNCA, SPARC
